Paper: PMC8754572
Gene lists read by software from the paper's tables and supplementary files (Rummagene). Names were converted to human gene symbols, whatever the organism studied; row order is not kept.

Column: nxab342.nxml--Gene
Caption: of their contents. The identification of lysosomal amino acid transporters is not yet complete. **Table 2**  Lysosomal AA transporters1SLC36A1SLC38A7SLC38A9SLC7A5SLC7A14SLC1A5SLC15A4SLC66A1/PQLC2Cystinosin
Genes (7): SLC1A5 SLC36A1 SLC7A5 SLC38A9 SLC38A7 SLC7A14 SLC15A4
